Paper: PMC11891659
Gene lists read by software from the paper's tables and supplementary files (Rummagene). Names were converted to human gene symbols, whatever the organism studied; row order is not kept.

Column: table_s1_bbaf085.xlsx-Giotto_A4-node1
Genes (67): ADAM17, APP, ARF1, B2M, C4B, CALM1, CALM2, CALM3, CALR, COL11A1, COL1A1, COL1A2, COL4A1, COL5A1, COL5A2, COL5A3, COL6A1, COL6A3, CSF1, CTHRC1, DUSP18, EFNA1, EFNA5, FARP2, FBLN1, FST, GAS6, GPI, HLA-A, HLA-B, HLA-C, HSP90B1, IGF1, INHBA, INHBB, LAMA5, LAMB1, LAMB2, LAMB3, LAMC1, LAMC2, LGALS3BP, LRPAP1, MDK, MFGE8, MMP7, NCAM1, NRG1, PRND, PRSS23, PSAP, PSPN, SEMA3B, SEMA3E, SEMA3F, SERPING1, SHH, SPINT1, SPP1, TFPI, THBS2, TIMP1, TIMP2, TNFSF13B, UBA52, VCAN, VEGFA

Column: table_s1_bbaf085.xlsx-Giotto_A5-node2
Genes (50): AQP1, BCAM, CAV1, CD151, CD4, CD40, CD44, CD74, CD79A, CD81, CD93, CNTNAP1, DDR2, EPHB6, FGFR1, FZD2, GPC1, IFITM1, IL17RC, INSR, ITGA1, ITGA11, ITGA3, ITGA5, ITGAL, ITGAV, ITGB1, ITGB2, ITGB4, ITGB5, LRP1, LTBR, NCSTN, NGFR, NRP2, NRXN2, NT5E, PDGFRB, PLAUR, RPSA, SDC1, SDC3, SDC4, SIRPA, ST14, TNFRSF12A, TNFRSF1A, TNFRSF21, TNFRSF25, TSPAN1

Column: table_s1_bbaf085.xlsx-Giotto_A10-node1
Genes (81): A2M, AFDN, AGRN, ANOS1, ANXA1, APOE, BGN, BMP7, C3, C4A, CALR, CCL5, CCN1, CCN2, COL11A1, COL18A1, COL1A1, COL1A2, COL3A1, COL5A1, COL5A2, COL6A1, COL6A2, COL6A3, COL8A1, CP, CTHRC1, CXCL12, DCN, DLL3, EFEMP1, EFEMP2, FBLN1, FBN1, FGF1, FN1, FST, GDF11, GNAS, HSP90AA1, HSPG2, ICAM1, IGFBP4, INHBA, LAMA1, LAMA4, LAMA5, LAMB1, LAMC2, LAMC3, LTBP1, LTBP3, LYZ, MFGE8, MMP2, MMP7, NCAM1, PDGFB, PLAU, PSAP, RARRES2, RPS19, RSPO3, RTN4, SEMA3C, SEMA4D, SERPINE1, SERPING1, SLPI, SPP1, TGFB1, TGM2, THBS1, THBS2, TIMP1, TIMP2, TNC, TNFSF13, VCAM1, VCAN, VIM

Column: table_s1_bbaf085.xlsx-Giotto_A12-node2
Genes (41): ACVR2A, AXL, C3AR1, CAV1, CD44, CD63, CD93, CDH2, DDR1, DDR2, EGFR, EPHA4, ERBB2, ERBB3, FZD5, FZD8, GPC1, IFITM1, IGF1R, ITGA1, ITGA3, ITGA4, ITGA5, ITGA6, ITGA9, ITGAV, ITGAX, ITGB1, ITGB5, ITGB6, LRP5, LRP6, NT5E, PDGFRA, PDGFRB, PLXNA1, PLXNA2, PTPRA, SDC2, ST14, TLR2

Column: table_s1_bbaf085.xlsx-stlearn_A4-node1
Genes (59): ADAM10, APOE, APP, B2M, BMP7, CALM1, CALR, CCL5, CDH1, COL1A1, COL4A1, CP, CTHRC1, DUSP18, EFNA1, EFNA5, FARP2, FGF12, FGF23, FGF8, GDF11, GNAS, GPI, HAS2, HLA-A, HLA-B, HLA-C, HP, HSP90B1, INHBB, LAMA5, LAMB3, LAMC2, LGALS3BP, LIPH, LRPAP1, LTBP3, MDK, MFGE8, MMP7, NCAM1, NRG1, NRG4, PKM, PLAU, PSPN, RSPO1, SEMA3F, SEMA4C, SHH, SPINT1, SPP1, TF, TFPI, TGM2, TNFSF13, TNFSF13B, VEGFA, VIM

Column: table_s1_bbaf085.xlsx-stlearn_A4-node2
Genes (66): ACVR2A, ACVR2B, ADORA1, AMFR, APLP2, AXL, BCAM, BMPR1A, BMPR1B, BMPR2, BOC, CANX, CD151, CD3G, CD44, CD74, CD93, CDH6, DDR1, EPHB6, ERBB2, FGFR1, FGFR2, FZD5, GRM3, HFE, HLA-F, IGF1R, ITGA11, ITGA3, ITGAV, ITGB1, ITGB2, ITGB5, ITGB8, KLRD1, LDLR, LGR6, LPAR4, LRP1, LRP2, LRP8, NRP1, OPRM1, PLXNA1, PLXNA3, PLXNB2, PTPRA, PTPRF, RPSA, SCARB1, SDC3, SDC4, SIRPA, SLC40A1, SORL1, SORT1, ST14, TFRC, TNFRSF13C, TNFRSF14, TNFRSF21, TRPC3, TSPAN1, TYRO3, VLDLR

Column: table_s1_bbaf085.xlsx-stlearn_A5-node1
Genes (52): ADAM12, ADAM9, AFDN, APOE, APP, B2M, CALM2, CALR, CCL5, COL18A1, COL1A1, COL4A1, COL7A1, CSF1, CTHRC1, CXCL12, DUSP18, EFNA5, EFNB1, FN1, GNAS, HLA-A, HLA-B, HMGB1, HRAS, HSP90B1, HSPG2, ICAM1, ICAM3, LAMA4, LAMA5, LAMB1, LAMB3, LAMC1, LAMC2, LGALS3BP, LRPAP1, LTB, MDK, MMP7, MMP9, NCAM1, NID1, PKM, PRSS23, PTN, RGMB, SLPI, SPINT1, THBS1, THBS2, TIMP2

Column: table_s1_bbaf085.xlsx-stlearn_A5-node2
Genes (53): APLP2, BCAM, CANX, CAV1, CD151, CD3D, CD4, CD40, CD44, CD47, CD79A, CD93, CSF1R, DDR2, EPHA1, EPHB2, EPHB4, EPHB6, ERBB2, F11R, FZD3, GPC1, HLA-F, IL17RC, INSR, ITGA1, ITGA11, ITGA3, ITGA5, ITGAV, ITGB1, ITGB2, ITGB4, LTBR, NCSTN, NECTIN2, NEO1, NGFR, NT5E, PLAUR, PTGIR, PTPRA, PTPRF, SCARB1, SDC1, SDC3, SDC4, SORL1, SORT1, ST14, TMEM222, TNFRSF21, TSPAN1

Column: table_s1_bbaf085.xlsx-stlearn_A10-node1
Genes (44): AFDN, AGRN, APP, BMP7, CALM2, CALR, CDH1, CGN, COL18A1, COL1A1, DLL3, EFNA1, EFNB1, EFNB2, FGF12, FGF18, FGF9, GDF11, GNAS, HMGB1, HSP90AA1, HSP90B1, INHBB, JAG2, L1CAM, LAMA1, LAMA5, LAMB2, LAMB3, LAMC1, LGALS3BP, LRPAP1, MDK, MELTF, PSEN1, RSPO3, SEMA3F, SEMA4D, SPINT1, SST, TNFSF10, UBA52, VEGFA, WNT7A

Column: table_s1_bbaf085.xlsx-stlearn_A10-node2
Genes (69): ACVR1, ACVR1B, ADCY7, BCAM, BMPR1A, CD151, CDH2, EGFR, EPHA2, EPHA4, EPHB2, EPHB3, ERBB2, ERBB3, F11R, FGFR1, FGFR2, FZD5, GPC4, HLA-F, IGF1R, ITGA1, ITGA3, ITGA6, ITGAE, ITGAV, ITGB1, ITGB4, ITGB8, KCNQ1, LDLR, LGR4, LGR5, LGR6, LRP1, LRP4, LRP6, LRP8, NCSTN, NECTIN1, NECTIN2, NECTIN3, NECTIN4, NOTCH1, NOTCH2, NOTCH3, PLPP6, PLXNA3, PLXNB1, PTPRF, PTPRM, RPSA, SCARF1, SDC1, SDC3, SDC4, SORL1, SORT1, SSTR2, ST14, TFRC, TLR2, TLR4, TNFRSF10B, TNFRSF21, TSHR, TSPAN1, VANGL1, VLDLR

Column: table_s1_bbaf085.xlsx-stlearn_A12-node1
Genes (19): CALM2, CALR, CDH1, COL1A1, COL7A1, GNAS, GPI, HLA-A, HSP90B1, JAG2, L1CAM, LAMC2, LRPAP1, MELTF, NTN1, PSEN1, SFRP1, TNFSF10, UBA52

Column: table_s1_bbaf085.xlsx-stlearn_A12-node2
Genes (27): ABCA1, ACVR1, ADCY7, AMFR, APLP2, CD151, DDR1, EGFR, ERBB2, ERBB3, FGFR2, FZD2, FZD6, HLA-F, ITGA3, ITGAV, ITGB1, LRP1, NCSTN, NEO1, NOTCH3, PLPP6, PTPRF, SORT1, TFRC, TGFBR1, TNFRSF10B

Column: table_s1_bbaf085.xlsx-spaCI_A4-node1
Genes (128): A2M, ABCA1, ACVR2B, ADAM12, ADAM15, ADAM9, ADORA1, ADRA2A, APOE, APP, AXL, B2M, BMP7, BMPR1A, BMPR2, C3, C4A, CALM1, CALM2, CALM3, CCL5, CD14, CD3G, CD47, CD93, CDH1, CDH6, COL18A1, COL1A1, COL1A2, COL3A1, COL4A1, COL6A2, CXCL12, DCN, DDR1, EFNB2, EGFR, ENG, EPHB4, ERBB2, ERBB3, FBN1, FGF8, FGFR1, FGFR2, FN1, FST, FZD5, GDF11, GNAI2, GNAS, GPC1, HFE, HLA-A, HLA-B, HLA-C, HLA-F, HMGB1, HSP90AA1, IGF1, IGF2, INHBA, INHBB, INSR, ITGA11, ITGA3, ITGAV, ITGB1, ITGB2, ITGB4, ITGB5, ITGB8, JAG1, KCNN4, KLRD1, LAMA5, LAMB1, LAMB3, LAMC2, LGALS3BP, LRP1, LRP2, LRP8, LRPAP1, LTBP3, MDK, MFGE8, MMP7, MMP9, MYLK, NAMPT, NCAM1, NOTCH3, NRG1, NRG4, NRP1, NRP2, OPRM1, PLAU, PLXNA1, PLXNB2, PTH2R, RPSA, RSPO1, SDC1, SDC4, SEMA3C, SEMA3F, SERPINA1, SERPINE2, SIRPA, SMO, SSTR2, TFRC, TGFB1, TGFBR1, TGFBR3, THBS2, TIMP2, TNFRSF10B, TNFSF13, TNFSF13B, TYRO3, VEGFA, VEGFB, VLDLR, ZP3

Column: table_s1_bbaf085.xlsx-spaCI_A4-node2
Genes (121): ACVR1, ACVR2A, ACVR2B, ADAM12, ADAM15, ADAM17, ADAM9, ADORA1, ADRA2A, APLP2, APOE, ARF1, B2M, BCAM, BMP7, BMPR1B, C5AR2, CALM1, CALM2, CD151, CD3G, CD44, CD47, CD93, CDH2, COL1A1, COL4A1, COL4A2, COL5A2, COL6A1, COL6A3, CTHRC1, CXCL12, DDR1, DUSP18, EFNB1, EGFR, ENG, ERBB2, FBN1, FGF12, FGF18, FGFR1, FGFR2, FN1, FZD8, GAS6, GNAI2, GPC1, HFE, HLA-A, HLA-E, HSP90B1, IGF1R, IGF2R, INHBA, INSR, ITGA11, ITGA3, ITGAV, ITGB1, ITGB5, ITGB8, JAG1, KCNN4, KLRD1, LAMA5, LAMB1, LAMB2, LAMB3, LGR4, LGR6, LPAR3, LRP1, LRP2, LRP5, LRP8, LRPAP1, LTBP3, LTF, MDK, MFGE8, MMP7, MYLK, NOTCH3, NRG1, NRP1, PECAM1, PLAU, PLAUR, PLTP, PLXND1, PROS1, PTPRA, SDC1, SDC4, SEMA3B, SEMA3F, SEMA4C, SHH, SIRPA, SPON2, SPP1, SST, TFRC, TGFB1, TGFBR3, THBS1, THBS2, TNFRSF13C, TNFRSF1A, TNFRSF21, TNFSF10, TSPAN1, TYRO3, VANGL1, VCAN, VEGFA, VLDLR, VWF, WNT7A

Column: table_s1_bbaf085.xlsx-spaCI_A5-node1
Genes (41): APOE, APP, C3, CALR, CCL5, CCN2, CD151, CD74, COL1A1, COL1A2, CSF1, ENG, ERBB2, FGFR1, FN1, GAS6, GPC1, ITGA3, ITGA5, ITGAV, ITGB2, ITGB5, LAMB2, LAMC2, LRP1, LTBP3, MDK, MFGE8, PLXNB2, PLXND1, PTPRA, RPSA, SDC1, SEMA3C, SPON2, TGFB1, THBS2, TIMP1, TIMP2, TNFRSF1A, VEGFA

Column: table_s1_bbaf085.xlsx-spaCI_A5-node2
Genes (56): A2M, ADAM15, APOE, APP, AXL, C1QB, C3, CALM1, CALR, CCN1, CCN2, CD151, CD55, CD63, CD74, CD81, COL18A1, COL1A1, COL1A2, COL4A1, CSF1R, ENG, FBN1, FGF18, FN1, GPC1, HSP90B1, HSPG2, IFITM1, INHBA, ITGA11, ITGA3, ITGA5, ITGAV, ITGB1, ITGB2, ITGB5, LAMB2, LAMB3, LRP1, LRPAP1, LTB, LTBP3, MDK, MMP9, NCAM1, NOTCH3, PLXND1, PSAP, RPSA, SDC1, SDC4, SEMA3C, SEMA4C, SERPINE1, TGFB1

Column: table_s1_bbaf085.xlsx-spaCI_A10-node1
Genes (116): ABCA1, ADAM10, ADAM12, ADAM15, AFDN, ANXA1, APOE, APP, ARF1, AXL, BMP4, BMP6, BMP7, C3, CALM1, CALM2, CALM3, CAV1, CCL2, CCL4, CD40, CD44, CD47, CD63, CDH1, CDH2, COL11A1, COL18A1, COL1A1, COL1A2, COL3A1, COL4A1, COL6A2, COL8A1, DUSP18, EDNRA, EFNA1, EFNB1, EGFR, ENG, EPHA1, EPHA4, EPHB4, ERAP1, ERBB2, FBN1, FGFR1, FGFR2, FN1, FZD1, FZD3, FZD6, GNAI2, GPC1, HSPA1A, INHBA, INSR, ITGA1, ITGA3, ITGA5, ITGA6, ITGA9, ITGAV, ITGAX, ITGB1, ITGB2, ITGB4, ITGB8, L1CAM, LAMA3, LAMA4, LAMA5, LAMC1, LAMC2, LGR5, LRP1, LRP6, LRPAP1, LY96, MDK, MERTK, MRC2, NCAM1, NCSTN, NOTCH3, PDGFC, PDGFRB, PLPP6, PLXND1, PTPRA, ROBO1, RSPO3, S100A9, SAA1, SDC1, SDC3, SEMA3F, SEMA4D, SIRPA, SLPI, SORL1, TCN2, TGFB1, TGFBR1, TGFBR3, THBS1, THBS2, TNFRSF17, TNFSF10, TNFSF12, TNFSF13, UNC5B, VCAM1, VEGFA, VLDLR, WNT5A

Column: table_s1_bbaf085.xlsx-spaCI_A10-node2
Genes (126): ABCA1, ACVR1, ACVR2A, ADAM12, ADAM15, APOE, AXL, BGN, BMPR1A, BMPR1B, BMPR2, C3, CACNA1C, CALM1, CALM3, CCN1, CCN2, CCR1, CD36, CD4, CD44, CD47, CD79A, CD93, CDH1, COL18A1, COL1A1, COL4A1, COL5A1, COL6A1, COL6A3, CTHRC1, CXCR4, DDR2, DUSP18, EDN1, EFNA2, EFNA4, EFNB2, EFNB3, EGFR, ENG, EPHA4, EPHB2, FBN1, FGF1, FGF14, FGF9, FLT1, FPR1, FPR3, FZD7, FZD8, GAS6, GNAI2, GPC1, HRAS, HSP90B1, ICAM1, ICAM2, IFITM1, IGF1R, IGFBP4, INHBA, INSR, ITGA1, ITGA11, ITGA3, ITGA5, ITGA6, ITGA7, ITGA9, ITGAV, ITGB1, ITGB2, ITGB8, JAG1, LAMA1, LAMA4, LAMA5, LAMC2, LAMC3, LGR6, LPL, LRP2, LRP5, LRP8, LTB, MDK, MMP9, NCAM1, NCSTN, NID1, NUCB2, PDGFB, PDGFRB, PLAT, PLAU, PLXNA1, PLXNB2, PROS1, PSEN1, ROBO3, RSPO3, SCARB1, SDC1, SDC2, SEMA3C, SERPINA1, SERPINE1, SLIT2, SORT1, TGFB1, THBS1, TIMP1, TLR4, TNFRSF10B, TNFRSF12A, TNFRSF17, TNFSF13, VCAM1, VCAN, VEGFA, VLDLR, VWF, WNT5A

Column: table_s1_bbaf085.xlsx-spaCI_A12-node1
Genes (83): ACKR3, ADAM17, AFDN, AXL, BMPR2, C3, CACHD1, CALM2, CALM3, CAV1, CCL5, CCN2, CD151, CD44, CD63, COL1A1, COL1A2, COL3A1, COL4A1, COL5A1, COL6A1, COL8A1, CSF1R, CTHRC1, DDR1, ECM1, EDNRA, EFEMP1, EGFR, EPHA4, EPHB2, ERBB2, FGF18, FGFR2, FN1, GPC1, GPR37L1, HMMR, IGF1R, IGFBP4, INSR, ITGA11, ITGA3, ITGA5, ITGA6, ITGA9, ITGAV, ITGB1, ITGB2, ITGB4, ITGB5, ITGB8, JAG1, LAMA4, LAMB1, LAMB3, LAMC2, LRP1, LRP2, MDK, MMP9, MRC2, NAMPT, NOTCH1, NOTCH3, NT5E, PDGFC, PDGFRB, PLAU, PSEN1, RSPO3, SDC4, SEMA3F, SORT1, ST14, TGFB1, TIMP2, TMEM222, TNC, TNFRSF1A, VEGFA, VIM, WNT7A

Column: table_s1_bbaf085.xlsx-spaCI_A12-node2
Genes (85): ABCA1, ADAM10, ADAM12, C3AR1, CACHD1, CALM1, CCN1, CCN2, CD44, CD47, CD93, COL11A1, COL18A1, COL1A1, CSF1, CXCL12, DDR2, DUSP18, ECM1, EDN1, EFNB2, EFNB3, EGFR, F11R, FBN1, FGF18, FGFR2, FN1, FST, FZD5, FZD8, GNAI2, HSPG2, ICAM1, IGF1, IGF2R, INSR, ITGA1, ITGA11, ITGA3, ITGA6, ITGAV, ITGB1, ITGB2, ITGB4, ITGB6, ITGB8, JAG1, JAG2, L1CAM, LAMA1, LAMA5, LAMB1, LAMC1, LAMC2, LCN2, LPL, LRP1, LRP2, LRP6, LRPAP1, MFGE8, MMP7, NAMPT, NECTIN2, NOTCH2, NOTCH3, PDGFA, PDGFB, PDGFRB, PLAU, PLXNA1, PRSS23, PSAP, SDC1, SDC2, SDC3, SERPINE1, SPINT1, THBS1, TIMP1, TNC, TNFSF13, VCAN, VEGFA

Column: table_s3_bbaf085.xlsx-LRnetST_P1-Tumor-Tcell
Genes (10): FGFR1, FN1, ITGB1, LAMB3, LRP5, NRP1, SERPINA1, SERPINE1, SPP1, VEGFA

Column: table_s3_bbaf085.xlsx-Giotto_P1-Tumor-Macrophage
Genes (28): CCL2, CD14, CDH1, CXCL12, DKK1, FBLN1, FN1, HRAS, ICAM1, ICAM3, MFAP5, NCAM1, PDGFA, PDGFB, PDGFC, PTGS2, SELPLG, SERPINA1, SERPINE1, SPP1, TGFB1, TGFB2, TGFB3, TNC, VEGFA, VEGFB, WNT3A, WNT5A

Column: table_s3_bbaf085.xlsx-stLearn_P1-Tumor-Macrophage
Genes (9): CDH1, CSF2, DKK1, HRAS, NCAM1, PTGS2, SERPINA1, TGFB3, WNT5A

Column: table_s3_bbaf085.xlsx-stLearn_P1-Unnamed_1
Genes (13): CAV1, EGFR, ERBB3, FGFR1, FGFR2, FZD7, IGF1R, INSR, ITGB1, LRP1, LRP5, TGFBR1, TGFBR2

Column: table_s3_bbaf085.xlsx-stLearn_P1-Tumor-Tcell
Genes (6): CDH1, DKK1, HRAS, ICAM3, SERPINA1, TGFB3

Column: table_s3_bbaf085.xlsx-stLearn_P1-Unnamed_4
Genes (8): CAV1, EGFR, ERBB3, IGF1R, ITGB2, LRP1, LRP5, TGFBR2

Column: table_s3_bbaf085.xlsx-stLearn_P1-Tumor-Endothelial
Genes (6): CDH1, DKK1, ICAM3, NCAM1, SERPINA1, TGFB3

Column: table_s3_bbaf085.xlsx-stLearn_P1-Unnamed_7
Genes (8): EGFR, ERBB3, FGFR2, IGF1R, ITGB2, LRP1, LRP5, TGFBR1

Column: table_s3_bbaf085.xlsx-spaCI_P1-Tumor-Macrophage
Genes (7): CCL2, CDH1, CSF2, DKK1, SERPINA1, TNC, WNT5A

Column: table_s3_bbaf085.xlsx-spaCI_P1-Unnamed_1
Genes (6): CAV1, INSR, ITGB1, LRP1, LRP5, PDGFA

Column: table_s3_bbaf085.xlsx-spaCI_P1-Tumor-Tcell
Genes (5): CDH1, FBLN1, HRAS, SERPINA1, TGFB2

Column: table_s3_bbaf085.xlsx-spaCI_P1-Unnamed_4
Genes (6): CAV1, EGFR, HRAS, IGF1R, LRP1, LRP5

Column: table_s3_bbaf085.xlsx-spaCI_P1-Tumor-Endothelial
Genes (5): CDH1, CX3CR1, PDGFB, SELPLG, VCAM1

Column: table_s3_bbaf085.xlsx-spaCI_P1-Unnamed_7
Genes (5): ACKR3, CCR8, EGFR, LRP1, TGFBR1

Column: table_s3_bbaf085.xlsx-stLearn_P2Sl1-Tumor-Macrophage
Genes (12): CDH1, COL4A1, COL5A1, CSF2, DKK1, FBLN1, HRAS, LAMB3, LAMC2, NCAM1, SERPINA1, TNC

Column: table_s3_bbaf085.xlsx-stLearn_P2Sl1-Unnamed_1
Genes (9): EGFR, ERBB3, FGFR1, FGFR2, IGF1R, INSR, ITGB1, LRP1, LRP5

Column: table_s3_bbaf085.xlsx-stLearn_P2Sl1-Tumor-Fibroblast
Genes (6): CD14, CDH1, FBLN1, HRAS, LAMC2, SERPINA1

Column: table_s3_bbaf085.xlsx-stLearn_P2Sl1-Unnamed_4
Genes (7): CAV1, EGFR, ERBB3, IGF1R, ITGB1, LRP1, LRP5

Column: table_s3_bbaf085.xlsx-stLearn_P2Sl1-Unnamed_7
Genes (8): EGFR, ERBB3, FGFR1, FGFR2, IGF1R, ITGB1, LRP1, LRP5

Column: table_s3_bbaf085.xlsx-spaCI_P2Sl1-Tumor-Macrophage
Genes (12): CDH1, CSF1, DKK1, FBLN1, HRAS, ITGA5, ITGAV, LAMB3, NCAM1, SERPINA1, TGFB1, TNC

Column: table_s3_bbaf085.xlsx-spaCI_P2Sl1-Unnamed_1
Genes (11): COL1A1, DKK1, EGFR, ERBB3, FGFR1, FGFR2, IGF1R, INSR, ITGB1, LRP5, WNT3

Column: table_s3_bbaf085.xlsx-spaCI_P2Sl1-Tumor-Fibroblast
Genes (8): CD14, CDH1, EGFR, FBLN1, LAMC2, NRP1, SERPINA1, TGFB2

Column: table_s3_bbaf085.xlsx-spaCI_P2Sl1-Unnamed_4
Genes (7): CAV1, CD14, ERBB3, FGF2, ITGB1, LAMB3, LRP5

Column: table_s3_bbaf085.xlsx-spaCI_P2Sl1-Tumor-Endothelial
Genes (5): CAV1, CXCL16, NCAM1, SERPINA1, TGFB1

Column: table_s3_bbaf085.xlsx-Giotto_P2Sl2-Tumor-Macrophage
Genes (5): CCL5, CDH1, ERBB3, NCAM1, SERPINE1

Column: table_s3_bbaf085.xlsx-stLearn_P2Sl2-Tumor-Macrophage
Genes (11): CDH1, CSF2, DKK1, FBLN1, HRAS, LAMB3, LAMC2, SERPINA1, TGFB2, TNC, VEGFA

Column: table_s3_bbaf085.xlsx-stLearn_P2Sl2-Unnamed_1
Genes (12): CAV1, EGFR, ERBB3, IGF1R, INSR, ITGB1, KLRG1, LRP1, LRP5, TGFBR1, TGFBR2, TGFBR3

Column: table_s3_bbaf085.xlsx-stLearn_P2Sl2-Tumor-Tcell
Genes (7): CDH1, HRAS, ICAM1, PTGS2, TGFB1, TGFB2, TNC

Column: table_s3_bbaf085.xlsx-stLearn_P2Sl2-Unnamed_4
Genes (8): CAV1, CXCR4, EGFR, ERBB3, IGF1R, LRP5, TGFBR2, TLR2

Column: table_s3_bbaf085.xlsx-stLearn_P2Sl2-Unnamed_7
Genes (8): EGFR, ERBB3, IGF1R, KLRG1, LRP1, LRP5, TGFBR1, TLR2

Column: table_s3_bbaf085.xlsx-stLearn_P2Sl2-Tumor-Fibroblast
Genes (8): CDH1, FGF2, HRAS, LAMB3, PTGS2, SERPINA1, TGFB2, TGFB3

Column: table_s3_bbaf085.xlsx-stLearn_P2Sl2-Unnamed_10
Genes (10): CAV1, EGFR, ERBB3, FGFR3, IGF1R, ITGB1, LRP1, LRP5, TGFBR2, TLR2

Column: table_s3_bbaf085.xlsx-spaCI_P2Sl2-Tumor-Macrophage
Genes (5): CDH1, ITGA4, TGFB2, TNC, VEGFA

Column: table_s3_bbaf085.xlsx-spaCI_P2Sl2-Unnamed_1
Genes (8): CAV1, CX3CR1, EGFR, ICAM3, ITGB1, LAMC2, SELPLG, VEGFA

Column: table_s3_bbaf085.xlsx-spaCI_P2Sl2-Tumor-Endothelial
Genes (8): CCR1, CXCR6, FGFR1, FLT1, ITGA5, LRP6, PDGFC, VEGFB

Column: table_s3_bbaf085.xlsx-spaCI_P2Sl2-Unnamed_7
Genes (7): CD70, CDH1, ICAM1, LAMB3, SELPLG, SERPINA1, TNC

Column: table_s3_bbaf085.xlsx-spaCI_P2Sl2-Unnamed_10
Genes (5): CD70, ICAM1, LAMB3, SERPINA1, TNC

Column: table_s3_bbaf085.xlsx-Giotto_P2SL3-Tumor-Endothelial
Genes (8): CCR1, CSF1, CSF3R, CX3CL1, ERBB3, FGF2, ITGAV, PDGFC

Column: table_s3_bbaf085.xlsx-stLearn_P2Sl3-Tumor-Macrophage
Genes (14): CDH1, COL5A1, CSF2, CXCL12, DKK1, FBLN1, FN1, HRAS, LAMB3, LAMC2, SERPINA1, TNC, VEGFA, WNT5A

Column: table_s3_bbaf085.xlsx-stLearn_P2Sl3-Unnamed_1
Genes (7): EGFR, ERBB3, IGF1R, INSR, ITGB1, LRP1, LRP5

Column: table_s3_bbaf085.xlsx-stLearn_P2Sl3-Tumor-Fibroblast
Genes (7): CD14, CDH1, DKK1, ICAM3, SERPINA1, SPP1, TGFB1

Column: table_s3_bbaf085.xlsx-stLearn_P2Sl3-Unnamed_4
Genes (11): CXCR4, EGFR, ERBB3, IGF1R, ITGB1, ITGB2, LRP1, LRP5, TGFBR1, TGFBR2, TGFBR3

Column: table_s3_bbaf085.xlsx-stLearn_P2Sl3-Tumor-Endothelial
Genes (6): CDH1, DKK1, HRAS, ITGAV, SERPINA5, WNT5A

Column: table_s3_bbaf085.xlsx-stLearn_P2Sl3-Unnamed_7
Genes (7): COL1A1, EGFR, ERBB3, IGF1R, LRP1, LRP5, TLR2

Column: table_s3_bbaf085.xlsx-spaCI_P2Sl3-Tumor-Macrophage
Genes (9): CDH1, CSF2, CXCL12, DKK1, FN1, HRAS, SERPINA1, VEGFA, WNT5A

Column: table_s3_bbaf085.xlsx-spaCI_P2Sl3-Unnamed_1
Genes (8): CDH1, ERBB3, IGF1R, INSR, ITGB1, ITGB2, LRP1, LRP5

Column: table_s3_bbaf085.xlsx-spaCI_P2Sl3-Tumor-Fibroblast
Genes (6): CD14, CDH1, DKK1, SERPINA1, SPP1, TGFB1

Column: table_s3_bbaf085.xlsx-spaCI_P2Sl3-Unnamed_4
Genes (10): CDH1, EGFR, ERBB3, IGF1R, INSR, LRP5, SPP1, TGFBR2, TGFBR3, WNT5A

Column: table_s3_bbaf085.xlsx-spaCI_P2Sl3-Tumor-Endothelial
Genes (6): CCR8, CDH1, DKK1, HRAS, LAMC2, WNT5A

Column: table_s3_bbaf085.xlsx-spaCI_P2Sl3-Unnamed_7
Genes (7): FLT4, IGF1R, LAMB3, LRP1, LRP5, SELPLG, SERPINE1

Column: table_s4_bbaf085.xlsx-spatCellCellcom-Tumor-Macrophage
Genes (9): CXCL16, EFNB2, ERBB2, FGFR1, FZD6, INSR, ITGAV, ITGB1, TIMP1

Column: table_s4_bbaf085.xlsx-spatCellCellcom-Tumor-Tcell
Genes (12): CAV1, COL3A1, FZD6, GSTP1, IGF1, IL10RB, IL11, IL16, ITGAV, ITGB1, SLPI, TNFRSF14

Column: table_s4_bbaf085.xlsx-stLearn-Tumor-Macrophage
Genes (10): C1QB, CALM3, CD44, CLEC2B, COL3A1, CXCR4, IFNGR2, ITGA1, ITGAV, ITGB1

Column: table_s4_bbaf085.xlsx-stLearn-Unnamed_1
Genes (9): ARF1, CD47, COL1A1, CSF2RA, HSP90B1, IL16, ITGAX, LAMB3, WNT7B

Column: table_s4_bbaf085.xlsx-stLearn-Tumor-Tcell
Genes (12): CD9, COL4A2, CSF1R, CXCL9, DDR1, EPHA2, FZD3, ITGAV, ITGB1, LGALS3BP, NOTCH3, SLPI

Column: table_s4_bbaf085.xlsx-stLearn-Unnamed_4
Genes (13): CD48, COL1A1, CXCL10, ICAM1, IL11, ITGA6, ITGB5, ITGB8, LAMC2, NOTCH1, TIMP1, TNFSF9, VEGFA

Column: table_s4_bbaf085.xlsx-spaCI-Tumor-Macrophage
Genes (8): CD14, EFNB2, FGF1, FGF18, FGFR1, ITGA6, ITGB1, NPR1

Column: table_s4_bbaf085.xlsx-spaCI-Unnamed_1
Genes (8): CCL4, CD74, EPHB3, FZD3, GAS6, IFNGR2, ITGB5, VEGFA

Column: table_s4_bbaf085.xlsx-spaCI-Tumor-Tcell
Genes (10): CD27, COL9A2, FZD3, IL4R, ITGA6, ITGB1, LGALS3BP, RSPO3, S100A8, TNFSF14

Column: table_s4_bbaf085.xlsx-spaCI-Unnamed_4
Genes (9): CD81, CXCL9, ERBB3, FN1, IL11RA, ITGA3, ITGB5, TNFSF9, VEGFA
